Gene lists read by software from the paper's tables and supplementary files (Rummagene). Names were converted to human gene symbols, whatever the organism studied; row order is not kept.

Genes (15): POLK, RAD51C, HDAC1, SMARCAL1, LIG4, FANCM, XPA, REV3L, RECQL5, FAN1, XRCC5, WRN, TP53, RTEL1, FANCD2
Column: 609.nxml--C_elegans
Caption: to CX-5461 was observed in 14 of the 28 DNA damage response mutants tested (**Table 1**)  Pharmacogenetic profiles of C. elegans DNA damage response mutantsSMC1ACHD499QKIATMMUS81HELQ1009471POLH91FANCJERCC192MSH2BARD1TP53BP1POLQ

Genes (13): MSH2, BARD1, SMC1A, ATM, BRIP1, POLH, TP53BP1, MUS81, HELQ, CHD4, ERCC1, POLQ, QKI
Column: 609.nxml--Human_homolog

Paper: PMC7337070
